Source: Rummagene, which extracts columns of genes from supplementary tables. Genes are given as human symbols even where the study used another organism, and not in the table's order.

Genes (983): STEAP4, MLPH, ANXA2, TSPAN6, SLCO1B3, GREB1, TMEM200A, STK17B, GHR, NDST4, HLA-DRA, MAML2, AIM2, SELPLG, STARD9, CNGA1, ACVR1B, SAMD9, EML1, HRNR, CD180, CPNE2, ABCC4, ADRA2A, TMCC2, PAN2, PINK1, ARHGDIG, LRAT, GPT, ODAD3, OBP2B, C10orf90, ITGB3, EVI2B, GBP5, GLUD2, CFAP276, ALDH6A1, ME3, TM7SF2, CMPK2, FRAT1, ZNF358, AFAP1, SH3RF3, HSPBAP1, LAMB3, TNFAIP8, CFAP73, MAP3K15, WHRN, MARCO, IGF2BP3, BTN3A3, ZBTB18, BCAS4, SHISA9, BMP1, PCDHGA2, MYPN, PARVB, CASP1, ITGBL1, PLPP3, CPE, FBXL22, ERBB4, ETV1, IFIT2, TFF3, SIRPG, GAB3, ERRFI1, INPP1, SCN9A, EVA1A, NCOR2, CALML6, DUSP10, RPS6KA6, ZBED11, LARGE1, TRPC6, ALOX5, PAGR1, CLU, AK5, CYFIP2, CATSPERG, CAVIN2, GAL3ST4, CFAP61, KDR, ME2, NCAM1, DCBLD1, LYL1, HLA-DPB1, PCDHGA1, NCAM2, OR8D1, YWHAH, TRPV2, CFB, LGALS9B, ATP2A3, ZG16B, SERPINB7, CSAD, CAV2, F7, RIPOR2, BNC2, CYP4F22, PSG1, WBP1, KIF12, ITGB8, KLF17, DCHS2, ST6GALNAC5, SRPK1, DSCAML1, PCDHA13, ACE2, PMAIP1, THSD4, RIPK3, HBEGF, ARSJ, NKAIN1, DUSP6, CP, C20orf204, APLF, DEFB1, FGFBP1, CDH10, LEMD1, TGM2, SERPINB13, CLEC3A, CPED1, CAV1, ARL14EPL, ARL14, SCN8A, ZP1, RMDN2, EMB, CSF1, SLAMF7, CTSE, ADTRP, RNF182, TTC36, PDZK1IP1, KLK6, POPDC3, LONRF3, PCDHA2, ROS1, ADH6, MEIS3, CHRNB4, AMZ1, CCDC80, ZNF699, PISD, ELL2, ARHGAP26, CENPV, LYN, SLFN12L, GPR37L1, GPR3, CAMK1D, SFTPD, CRELD1, NWD1, CPT1A, RAI14, DNAH11, TMEM217, BST1, ABCA1, NRP2, CDC14B, SLC28A3, NRN1, ADCY7, PCDHB16, ANTXR2, DIRAS3, OTOR, KCNF1, DENND2A, CSMD1, EIF4E1B, SPMIP5, TMED3, PRPH, APLN, PSG5, EDIL3, PTCHD1, TPM2, FAP, TBX2, HOMER3, BIRC3, RGS20, IFIT3, ICAM1, BUB1, SMPX, CPLX1, JCHAIN, STPG4, RHBDD2, DMBT1, TPST2, OR10A3, B4GALNT1, GNE, FOXF2, KCNJ11, USP44, DLG5, SRPX2, MERTK, CAST, CD44, FKBP10, SERPINE2, SLITRK4, CT83, DEPP1, CLCF1, DDX60, KCNS1, AGR2, CCDC159, LIPG, EPHB2, KIF25, TRIO, GJB2, KRT8, AKT3, NCOA7, DCAF4L1, HCN2, ITM2C, GRIN2A, FHL3, ABAT, PARP12, EFR3B, SLC27A6, SH3PXD2A, SLC9A2, COL4A1, BICC1, TGFBI, P2RY10, CYP27A1, GATA4, PEPD, C9orf50, RASSF9, IGDCC3, NTNG2, INHBA, ZNF711, RAD21L1, RAPGEF4, KRT34, CCNJL, PTPRC, KLF6, HFE, ADRB2, FTCDNL1, CAMK1G, DCBLD2, GSDMC, KLHL15, IFIT1, ABCB4, F2RL1, LRRC26, HORMAD1, METRNL, PRRT3, VNN1, PNMA8A, HSD17B1, MGAM2, RELN, SNRPN, DSCAM, TMEM45A, CNPY2, AFAP1L1, KRT24, CACNA2D4, LAMA1, LAMA4, LAMA2, C4B, SLC2A9, LRFN2, ITGA3, PDP1, GNA15, PNMA2, ALPK2, F2R, CA8, NAP1L2, LCA5, CXCL1, CRIP2, SULF1, SYT1, SLC1A3, MAPK4, MYH15, DDX60L, FOXQ1, PCDHAC2, MCCC2, FMNL2, FAT3, BEAN1, SERPINB2, SPRED1, RHPN1, TLR4, RSAD2, ORMDL2, CA12, PNPLA6, ZNF850, PCDHA4, UBASH3B, SNTG2, APBB3, ANKRD29, OVCH2, ANXA9, DYRK3, CXCL11, DLX1, RGCC, ABCC11, MAP3K12, KRT6B, ARHGAP29, HS3ST1, SULT1E1, DNAJA4, CHML, ETS1, LRP12, PRKD3, CHI3L2, IL6, BIRC7, ADORA2B, TMEM38A, FGF14, DNASE1L2, LIF, POU5F1, KLK5, CCDC78, CACNA1H, ODAD4, SLC38A5, PLPPR3, MYO1E, P3H4, CNTNAP3B, CCDC85A, PHACTR1, TSPOAP1, BHLHA15, EPHX4, GLRA3, SFN, LMCD1, ITGA6, CD22, TRIP10, KRTAP2-3, COL4A4, ZKSCAN8, COL9A3, SLC7A8, OR2H2, GBP6, SHFL, MAFA, SCN3A, TSPAN8, TBC1D1, NPAS2, SV2C, RASGRF1, CCDC150, S1PR1, CELF2, GBP2, KRT16, SLAIN2, CUBN, FLG, TRABD2A, SMIM1, KLHL29, P3H2, DQX1, SGK1, SLC44A4, ARHGAP25, KIRREL1, ANKRD1, HDDC3, RAB37, B3GNT5, RGL1, SH3KBP1, EDAR, ACVR1C, SPATS2L, KCNK15, OASL, BEND7, KIFC2, HDAC9, KRT17, HTR1D, CFH, NEK8, H2BC13, ALCAM, CCL5, HMSD, HKDC1, ABCG1, PKP1, CAMK4, DYSF, TLR6, GFOD1, CENPI, CDKN1C, KIF20A, LIFR, RAD51AP2, ALDH3A1, ETV5, KCNIP3, CCDC71L, INSC, HOXA13, EGLN3, DNER, S100A2, CD177, SORCS2, ZNF488, ENC1, CFAP90, JPH1, GLIPR2, TNFRSF9, KLK3, TRIM22, ELAPOR1, CCN3, PREX1, LBH, PRLR, SIRPB1, MAPT, FEZ1, MMP17, GPRC5B, CCDC183, SPTB, CNTNAP3, PCDHB8, SLC43A3, RNASE1, PLAUR, NUAK1, PKDCC, NREP, POU4F1, ISLR, FPR2, IL1B, RRAGC, CYP4F12, H2BC18, ZNF222, VSNL1, C5AR2, NALCN, CLIP2, SYT14, SLC66A3, ANKRD18B, COL17A1, F3, RHOB, TMEM179, STING1, IFI27, GBP1, ITSN1, CASP14, MUC4, CAPNS2, TOX, PPP1R15A, LENG9, DPYD, NXF3, SMCHD1, CYP26B1, RET, NABP1, COL13A1, POU6F2, C5orf46, MYEOV, COLGALT2, ZBTB46, CLN8, SH3TC2, PERM1, PRRT2, CYTIP, TOB1, DIPK1A, EYA1, H1-3, IFI16, EYA4, GFAP, CIITA, FBXO48, ZC3H12B, USB1, ROBO4, PGLYRP2, KCNC3, RCN1, SERPINB4, NLRC5, MPV17L, MET, SLC35F3, GPX1, ART3, AKR1C3, AFP, TNC, SEPTIN5, CRISPLD1, LOXL2, PGR, VANGL2, NLRP10, CTNND2, MPPED2, CD38, CPXM2, MSN, ASB2, CCDC188, BNIPL, SP100, HS6ST2, MBP, ACOT6, LGALS12, APOL1, PLSCR1, CLCA2, CA9, NDC80, B9D2, SLC4A10, EDA2R, SOX9, SUN3, IGFL4, FHOD3, KCTD12, TNFRSF21, GADD45A, NPW, NOVA1, IGF2BP2, ULBP2, LHX9, ADD2, ITGB2, ANO2, NRROS, ACSL4, EVL, NME3, RASGEF1A, CADM1, KCNE5, PELI2, BMAL2, COL4A2, PLAU, FNDC4, RARRES1, C7orf57, ITPRID2, ZNF716, CD274, ACTBL2, SERPINB3, FAM89A, KIF14, STK38, CLIC5, TEX13C, JAG1, ELL3, RAB40C, TNFRSF17, INA, RBP1, CEACAM1, LPCAT2, ADAMTS16, PCSK9, SPAAR, CXCL8, GUCY1A1, SLC4A4, WLS, CNTN3, APOD, EFNA5, GABRD, ARAP3, PNPLA7, LARP6, CECR2, TMC5, DCXR, PGM2L1, RIPOR3, FMO2, KCNJ2, CCN2, POU2AF1, STK36, MMP9, CIMIP5, IGSF9B, SLC52A1, FGL1, GLIPR1, INSIG2, GCNT3, MLXIPL, GREM2, PLAT, TTL, TLR7, ABCA5, SPRY2, AKR1B1, AMPD3, TNFSF9, CMIP, ARHGAP42, MMEL1, ENTPD8, PDZRN3, PAPPA, ADAM28, ENPEP, RGS2, GJB3, PALM2AKAP2, CTTNBP2NL, DPYSL4, DEGS2, ELF5, MRPS25, NNMT, RGS16, IRAK2, DCAF5, HYAL1, ESPN, PDCD1LG2, TTYH3, EPB41L3, LMO7, GALNT6, CD5, STARD10, TLR1, BDNF, ZNF595, OR10A6, BCAS3, CRIP1, TNFRSF10D, SELENBP1, CASP10, CCL26, IL7R, IL15, SPEG, MYLK, CBFA2T3, RBMS1, BAIAP3, LRRN4, LYSMD1, FST, CERK, ADAMTS1, SP8, HRCT1, ACOT4, SHC3, PTGS2, HPX, MILR1, SERPINB9, ETV4, FREM2, ANGPTL8, CHRDL1, ZNF211, CETP, CCDC82, ST3GAL6, MEF2C, LIX1L, PRR5L, PLSCR4, MYO10, PTPRO, MAGEC1, AAK1, KLHL5, IL34, KLK8, GRIN1, AGXT2, SLC5A8, TXK, GLIS3, LRRK2, ADARB2, OLFML2B, SLC16A6, PTPRQ, SEMA6A, ITIH6, PARD6B, GBP4, KLK7, ARL4C, EPHX2, CYYR1, RAPGEFL1, SGTB, MAPK15, MZB1, UPP1, P2RX2, EREG, AKR1C1, LRTM2, ZNF804A, HOGA1, ANXA8, PLB1, THRSP, PPP4R1, STPG3, POPDC1, ITGA4, KRT14, ZNF385A, RCSD1, SRARP, VWA2, TWIST2, KCTD14, HAL, EIF4B, KCNQ1, LPAR5, EXT1, CHST9, RND2, MT2A, AKR7A3, SLCO4C1, PADI1, PTPRR, TPO, SYNGR3, RUNX3, IFIT5, RMDN1, KLF5, MSI1, SERPINB5, PSORS1C1, GDPD3, NLRP3, GNG12, WNT5B, TTK, POF1B, CIMIP2C, TMEM229B, SLC38A4, SEMA3A, VGLL3, IRF4, TGFB3, MARCHF4, GRAP2, SLC5A1, SIRPB2, GALNT14, IFNE, CXCL2, CHST3, CEP85L, ARSG, GAD1, CARNS1, EVA1C, KLHL2, ANKH, GUCY1B1, MALL, CYP27C1, GHRL, GSTO2, FMO5, LDHD, DIAPH2, TTC22, HLA-A, ACTL10, FCGBP, ROR1, TCF7, ANTXR1, GSC, NPBWR1, LYST, TCN1, CACNA1I, SPP1, CXCL12, SNAI2, ENTPD2, ZSCAN4, CAVIN1, ANXA1, TM4SF1, PCYOX1L, CLCN4, DHRS2, SRMS, PROCA1, MACF1, CELF3, HLA-DPA1, GRIK2, NRXN3, AKR1B10, ABCA3, TNFSF10, GRINA, COTL1, RTP4, STRIP2, ZNF660, WIPI1, TPRN, IL22RA2, KLHL25, CCDC88A, TEX14, DUSP5, BAG2, PRRT1B, CDH6, SLC6A2, DTX3L, B4GALT6, CFAP74, MCRIP2, SERF2, KRT75, PCDHA6, ZNF853, ANXA3, NEXN, SERPINI1, CNR1, CDH2, ZBTB42, ETV6, SCUBE2, PCP4, RSAD1, XAF1, KCNQ3, TRIM63, CCDC170, HSD17B11, RAB6C, BHLHE41, RAET1L, EME2, PPARA, RGS11, CD86, SYT11, PRSS12, PDE1C, ACTN1, TMEM156, TRPS1, PLIN5, B4GALNT3, WNK3, GATA3, AK7, FBXW10, CELF5, BATF3, PPM1J, MT1E, RASGRP3, SMUG1, RND3, APOBEC3C, ANXA8L1, PRICKLE1, RAB26, STAMBPL1, P3H1, MAP3K7CL, TEKT5, KRT5, SAMD9L, ACSM1, TGFB2, GLP2R, DSE, KRTCAP3, PTPRB, IL17REL, PIM1
Column: LSA-2022-01590_TableS2.xlsx-Foglio1-Genes_found_differentially_expressed_between_sensitive_and_resistant_BC_cell_lines

Genes (71): TNFRSF9, MSN, NCAM1, LIPG, HLA-A, ULBP2, HLA-DPA1, FGFBP1, LIFR, IL15, ANXA1, ITGA4, PDCD1LG2, GPRC5B, ITGB3, DCBLD2, ROR1, ITGA6, CD86, GRIN2A, CEACAM1, EFNA5, TNFRSF10D, TLR4, NRROS, MBP, IL7R, ANXA2, ANTXR1, KCNQ3, ITGA3, ITGB2, SLC6A2, BTN3A3, PLAT, SERPINE2, CDH2, CUBN, ITGB8, PCSK9, HBEGF, ITGBL1, FAP, CD44, ROS1, CD274, RAET1L, CD22, ADTRP, LMO7, MET, ICAM1, SIRPB1, SRPX2, PLAU, ALCAM, HLA-DPB1, F2R, PLAUR, TRPV2, ABCC4, ANTXR2, SLC4A4, CD38, S1PR1, PTPRC, ACE2, TSPAN8, HLA-DRA, F3, HFE
Column: LSA-2022-01590_TableS2.xlsx-Foglio2-Genes_coding_for_cell_membrane-bound_proteins_significantly_upregulated_in_sensitive_vs_resistant_BC_cell_lines

Paper: PMC9586128
